Paper: PMC10186326
Source: Rummagene, which extracts columns of genes from supplementary tables. Genes are given as human symbols even where the study used another organism, and not in the table's order.

Column: 42003_2023_4899_MOESM4_ESM.xlsx-Fig2b_i-Unnamed_0; 42003_2023_4899_MOESM4_ESM.xlsx-Fig2b_ii-SCT_template
Caption: Supplementary Data
Genes (6): ACKR2, CENPX, DIO2, DIO3, MAB21L3, UBA7
